Paper: PMC6367716 (part 3 of 23)
Gene lists read by software from the paper's tables and supplementary files (Rummagene). Names were converted to human gene symbols, whatever the organism studied; row order is not kept.

Column: NIHMS1516330-supplement-10.xlsx-Keratinocytes-Unnamed_0
Genes (1238): AADACL2, AAK1, AAMDC, ABI3BP, ABLIM1, ACAP3, ACSBG1, ACTB, ACVR1B, ACVR2A, ADAM15, ADAMTS1, ADAMTS4, ADIPOR1, ADIRF, ADK, ADM, ADRB2, ADRM1, AFG3L2, AFMID, AGR3, AHNAK, AHNAK2, AIG1, AJUBA, AK1, AK3, AK4, AK6, AKAP12, AKAP9, AKR1B10, AKR1C2, ALDH3A1, ALDH3A2, ALDH7A1, ALKBH2, ALKBH7, ALOX15B, ALOX5AP, ALX1, AMOTL1, ANAPC16, ANGPTL2, ANK3, ANKRD11, ANKRD26, ANKRD50, ANO1, ANTXR1, ANXA2, ANXA4, ANXA6, ANXA8, ANXA8L1, AOPEP, AP1S1, APCDD1, APOD, APOE, APP, APRT, AQP3, AR, ARF1, ARHGAP12, ARHGAP5, ARHGDIB, ARHGEF10, ARHGEF26, ARHGEF4, ARL4A, ARL4D, ARL5B, ARL6IP5, ARPC1B, ARPC3, ARV1, ASCL2, ASPA, ASPN, ASS1, ATF3, ATG4D, ATP1A1, ATP1B3, ATP5F1D, ATP5PO, ATRAID, AURKB, AUTS2, AVPI1, B2M, BACE2, BAG1, BAG3, BAIAP2, BAMBI, BBC3, BBOX1, BCAM, BCAN, BCAP31, BCL10, BCL11A, BCL2A1, BDKRB1, BEX3, BGN, BICD2, BIRC3, BLCAP, BLOC1S4, BMP2, BMP4, BMP7, BNIP3, BNIPL, BOC, BPTF, BRD4, BST2, BTF3, BZW2, C12orf57, C15orf61, C19orf33, C1QA, C1QTNF12, C1R, C1orf21, C6orf132, CA12, CA14, CABLES1, CACNB4, CADM1, CALD1, CALML3, CAMTA1, CAPN1, CAPN3, CAPNS2, CASP6, CAV1, CAV2, CAVIN1, CAVIN3, CBR1, CBR3, CCDC137, CCDC186, CCDC3, CCDC80, CCL20, CCL27, CCL3, CCL3L3, CCL4, CCL4L2, CCN1, CCND1, CCT3, CD151, CD1A, CD2, CD207, CD37, CD3D, CD52, CD53, CD69, CD74, CD81, CD9, CDC42, CDC42EP1, CDC42EP4, CDC50B, CDH1, CDH13, CDH3, CDHR1, CDK1, CDK7, CEBPB, CEBPD, CELSR2, CEP72, CERS3, CFAP251, CFAP68, CFAP97, CFL1, CHCHD6, CHL1, CHMP3, CHP2, CIART, CIMAP1B, CISD1, CKAP4, CKB, CKMT1A, CKMT1B, CLCA2, CLEC12B, CLEC2A, CLSTN1, CLTB, CMTM6, CNN3, CNOT2, CNPY2, COBL, COBLL1, COL17A1, COL18A1, COL27A1, COL4A5, COL6A2, COL7A1, COMT, COPZ2, COQ4, CORO1A, COTL1, COX14, COX4I1, COX7A2, COXFA4L2, CPA4, CPNE3, CPVL, CRABP2, CRB3, CRIP2, CRYAB, CRYZ, CSF2RA, CSNK1A1, CST3, CSTA, CTDSPL, CTNNAL1, CTNND1, CTSF, CTSK, CTTN, CWC27, CXADR, CXCL14, CXCR4, CYB5R1, CYBA, CYBB, CYC1, CYP4F12, CYRIB, DAAM1, DAPL1, DBP, DCN, DCT, DCUN1D5, DDR1, DEFB1, DEGS1, DENND2B, DENND2C, DGCR2, DHCR24, DHRS1, DKK3, DLG5, DLGAP5, DLK1, DLK2, DLX3, DLX5, DMD, DMKN, DNAJB1, DNAJC4, DNPEP, DOCK1, DOK4, DPM1, DSC1, DSC3, DSG1, DSG3, DSP, DST, DSTN, DUSP14, DUSP4, DUSP5, DVL2, DYNC1LI2, DYNLL1, EBPL, ECHDC2, ECHDC3, ECI1, ECM1, ECRG4, ECSIT, EDF1, EDN1, EDN3, EDNRB, EEF1A1, EEF1B2, EEF1D, EEF2, EFEMP1, EFHC1, EFNA1, EFNA3, EFNA4, EFNA5, EFNB1, EFNB2, EGFR, EGR1, EHBP1, EHF, EIF1AX, EIF2A, EIF3E, EIF3F, EIF3L, EIF4A1, EIF4A2, EMB, EMC4, EMG1, EMP1, EMP2, EMP3, EMX2, ENAH, ENTPD1, EPAS1, EPCAM, EPHA2, EPHA4, EPHB6, EPHX2, EPN2, EPS8L1, ERBB3, ERF, ERRFI1, ESRP1, ETF1, ETS1, ETS2, EVPL, EXOSC7, EXPH5, EXT1, F12, F2RL1, FABP7, FAIM, FAM111A, FAM162A, FAM174A, FAM89A, FAT1, FAT2, FAU, FBL, FBLIM1, FBLN1, FBXO17, FBXO2, FBXO22, FBXO3, FBXO32, FBXW7, FCER1A, FCGBP, FERMT1, FGF7, FGFBP1, FGFBP2, FGFR2, FGFR3, FHL1, FHL2, FJX1, FKBPL, FLNB, FLRT3, FMO1, FNBP1, FOS, FOSB, FRMD6, FSTL1, FXYD3, FXYD5, FYB1, FYN, GADD45GIP1, GAMT, GAPDH, GAPDHS, GAS1, GAS6, GATA3, GCLC, GDPD2, GFUS, GIPC1, GJA1, GJB2, GJB3, GJB5, GJB6, GLTP, GMFG, GMPR, GNAI1, GNAL, GNG12, GOLGA4, GOLM1, GPC1, GPNMB, GPR143, GPR158, GPR15LG, GPR87, GPRC5C, GPSM2, GPT2, GPX2, GRB7, GRHL2, GRN, GRTP1, GRWD1, GSTA3, GSTA4, GSTM3, GSTO2, GSTP1, GUK1, GZMA, GZMB, H1-10, H2AJ, H3-3A, HACD3, HCFC1R1, HCST, HDDC2, HEBP2, HECTD1, HES1, HES2, HEXIM1, HINT1, HLA-A, HLA-B, HLA-C, HLA-DPA1, HLA-DPB1, HLA-DQA1, HLA-DQB1, HLA-DQB2, HLA-DRA, HLA-DRB1, HLA-E, HMGA1, HNRNPA1, HNRNPAB, HOMER1, HOOK1, HOPX, HOXA5, HOXA7, HOXA9, HOXC10, HOXC13, HOXC9, HR, HRAS, HRH1, HSBP1L1, HSPA2, HSPA4L, HSPB1, HSPB8, ICAM3, ID1, ID3, ID4, IER3, IFFO2, IFI27, IFI6, IFITM2, IFITM3, IFT74, IGF2, IGFBP3, IGFBP5, IGFBP6, IGSF3, IGSF8, IL13RA1, IL18, IL1R2, IL20RA, IL20RB, IL2RG, IL32, IL33, IL34, IMPA2, IMPDH2, INAVA, ING1, ING2, INKA1, INSR, IP6K2, IRF2BPL, IRF6, IRX2, IRX3, IRX4, ISCA1, ISG20, ISOC1, ISOC2, ITGA2, ITGA3, ITGA6, ITGAV, ITGB4, ITPRID2, IVNS1ABP, JAG1, JAML, JUN, JUP, KANK1, KCNE4, KCNJ2, KCNK1, KCNK7, KCTD1, KHSRP, KIAA1217, KIF13A, KIF9, KIT, KLC3, KLF11, KLF3, KLF4, KLF5, KLK1, KLK10, KLK11, KLK5, KLK8, KLRB1, KREMEN1, KREMEN2, KRT1, KRT10, KRT14, KRT15, KRT17, KRT18, KRT23, KRT31, KRT5, KRT6A, KRT9, KRTCAP3, KRTDAP, KTN1, L1CAM, LAD1, LAMA3, LAMA5, LAMB3, LAMB4, LAMC2, LAMTOR5, LAPTM4A, LAPTM4B, LAPTM5, LARGE2, LCP1, LDLR, LEPROTL1, LGALS1, LGALS3, LGALS3BP, LGALS7, LGALS7B, LGI3, LGR4, LIMA1, LMNA, LMO1, LONRF1, LPAR6, LRATD1, LRIG3, LRRC42, LRRN4CL, LSAMP, LSP1, LSS, LST1, LTB4R, LTB4R2, LTBP3, LTF, LURAP1L, LUZP1, LY6D, LY6K, LYPD3, LYPD6B, MACROD1, MANBAL, MAOA, MAP1B, MAP3K1, MAP4K5, MAPK13, MAST4, MATN2, MAX, MBIP, MCOLN3, MED21, MEGF9, MEIS2, MET, METAP2, MFGE8, MFHAS1, MFSD2A, MGST2, MIB2, MIDN, MIPEP, MITF, MLANA, MLF2, MMAB, MMP17, MMP28, MOK, MORC4, MORF4L2, MOXD1, MPP7, MPZL1, MPZL2, MRPL27, MRPL40, MRPS18C, MSC, MT-CO3, MT-CYB, MT-ND1, MT1E, MT1G, MT1H, MT1X, MT2A, MTRES1, MXRA5, MYC, MYL6, MYL6B, MYO10, MYO1B, NACA, NAE1, NAP1L4, NBAS, NBL1, NCKAP1, NCOR2, NDFIP2, NDUFA5, NDUFA8, NDUFB10, NDUFB7, NDUFB9, NDUFC1, NEBL, NECTIN1, NECTIN4, NEFM, NEO1, NFE2L1, NFE2L2, NFIA, NFIB, NFIC, NFIX, NGEF, NHSL1, NHSL3, NIBAN1, NIP7, NKAPD1, NMU, NNAT, NOB1, NOP53, NOTCH3, NPR3, NR1D1, NRARP, NSG1, NUAK1, NUMA1, NUP35, NUPR1, OAT, OPTN, OVOL1, P2RY1, P4HA2, PACSIN3, PAFAH1B3, PAK6, PALLD, PALMD, PARD3, PARD6G, PARL, PARVA, PATJ, PAWR, PAX3, PBX1, PCDH7, PCSK2, PCYOX1, PDCD11, PDCD4, PDIA6, PDLIM1, PDLIM2, PDLIM3, PDLIM4, PDPN, PDZK1IP1, PEBP1, PEMT, PERP, PFN1, PFN2, PGF, PGK1, PGRMC1, PGRMC2, PHF13, PHF19, PHGDH, PHLDA2, PHLDA3, PHLDB2, PHYHD1, PIK3C2G, PIK3R1, PITHD1, PITX2, PKP1, PKP3, PKP4, PLA2G4F, PLAAT3, PLAC9, PLAT, PLD1, PLEK2, PLEKHA1, PLEKHF2, PLEKHN1, PLLP, PLP1, PLP2, PLPP2, PLPPR4, PLS3, PLTP, PMAIP1, PMEL, PMEPA1, PMP22, PMPCB, PNPLA4, PNRC1, POLR1C, POLR1D, POP7, POSTN, POU2F3, POU3F1, PPA1, PPARA, PPFIBP1, PPIC, PPL, PPP1R13L, PPP1R14B, PPP1R14C, PPP1R16A, PPP1R1C, PPP2R3A, PRDM1, PRDX2, PRDX5, PRDX6, PRELP, PRNP, PRPS2, PRR7, PRRG4, PRSS22, PRSS8, PRXL2A, PSAT1, PSMB9, PTK2, PTN, PTPN13, PTPN14, PTPRC, PTPRE, PTPRF, PTPRK, PTPRZ1, PURA, PYCARD, PYGL, RAB13, RAB18, RAB25, RAB38, RAB3D, RAB3GAP1, RAB40C, RAB4A, RAC2, RACK1, RAD50, RAI14, RALBP1, RAPGEF5, RAPGEFL1, RARG, RASIP1, RASSF10, RASSF6, RB1, RBBP8, RBP1, RBPJ, RERG, REST, RETREG1, REXO2, RGS1, RGS12, RHBDL2, RHOA, RHOBTB3, RHOD, RHOV, RIC3, RIOK3, RIPK4, RNASEH2B, RNASET2, RND3, RNF43, RNF5, ROBO1, RPL10, RPL10A, RPL11, RPL12, RPL13, RPL13A, RPL14, RPL15, RPL18, RPL18A, RPL19, RPL22, RPL23, RPL23A, RPL24, RPL26, RPL26L1, RPL27, RPL27A, RPL29, RPL3, RPL30, RPL31, RPL32, RPL34, RPL35, RPL35A, RPL36, RPL37, RPL37A, RPL38, RPL39, RPL4, RPL41, RPL5, RPL6, RPL7, RPL7A, RPL8, RPL9, RPLP0, RPLP1, RPLP2, RPS11, RPS12, RPS13, RPS14, RPS15, RPS15A, RPS16, RPS17, RPS18, RPS19, RPS2, RPS20, RPS23, RPS24, RPS25, RPS27, RPS27A, RPS28, RPS3, RPS3A, RPS4X, RPS5, RPS6, RPS6KB2, RPS7, RPS8, RPS9, RPSA, RRAS, RRP7A, RRP9, RSL1D1, RSPRY1, RTN3, RTN4, RUSC1, S100A13, S100A14, S100A16, S100A2, S100A4, S100A6, S100A9, S100B, SAA1, SACK1B, SACK1D, SACK1F, SACK1G, SAMSN1, SAP18, SARAF, SBDS, SCEL, SCUBE2, SDC1, SDC4, SDR16C5, SELENOP, SELENOW, SEMA4B, SEPTIN10, SEPTIN7, SERPINB2, SERPINB5, SERPINB7, SERPINE2, SERTAD1, SERTAD4, SF3B6, SFN, SFRP1, SFXN1, SGCD, SH3BGRL3, SH3D19, SH3GLB2, SH3KBP1, SH3PXD2A, SH3YL1, SLAIN2, SLC10A3, SLC24A5, SLC25A3, SLC25A36, SLC25A6, SLC2A1, SLC35E3, SLC38A5, SLC4A7, SLC6A17, SLC6A9, SLC7A1, SLPI, SLX9, SMAD1, SMAD3, SMAD5, SMARCA1, SMARCAD1, SMARCB1, SMOC2, SMPDL3A, SNAI2, SNAPC1, SOCS1, SOD3, SOSTDC1, SOWAHC, SOX15, SOX4, SOX6, SOX7, SOX9, SPARC, SPATS2, SPIN1, SPINK5, SPINT2, SPPL3, SPRTN, SPRY1, SPSB3, SPTBN1, SPTBN2, SPTSSA, SRD5A1, SRFBP1, SRGN, SRPX, SRSF1, SRSF9, SSBP2, SSBP3, SSX2IP, ST13, ST6GALNAC2, STAP2, STARD10, STK17A, STK17B, STK4, STXBP6, SUDS3, SULT1E1, SVIL, SWI5, SYNE2, SYNGR1, SYPL1, SYT8, SYTL1, TACC2, TACSTD2, TANC1, TAX1BP3, TBCC, TBX3, TC2N, TCEA3, TCEAL4, TCEAL9, TCERG1, TCF4, TEAD1, TECR, TENM2, TENT5A, TENT5B, TEX9, TFAP2A, TFAP2B, TFAP2C, TGIF1, THAP11, THBS2, THEM5, THSD4, TIMM13, TIMP3, TINCR, TJP2, TLCD3A, TLE1, TM4SF1, TMEM101, TMEM11, TMEM134, TMEM154, TMEM237, TMEM254, TMEM40, TMEM43, TMEM45A, TMEM59, TMEM70, TMEM79, TMEM98, TMSB10, TMSB4X, TMTC3, TNFAIP8, TNFRSF12A, TNFRSF18, TNFRSF19, TNNI2, TNNT1, TNS4, TOMM7, TOP1MT, TOP2A, TP53AIP1, TP63, TPBG, TPD52L1, TPM3, TPPP3, TPT1, TRAF3IP2, TRIB2, TRIM2, TRIM29, TRIM63, TRIM7, TRIP10, TRIP11, TRIP6, TRPM1, TSC22D1, TSEN34, TSLIG1, TSPO, TUBA4A, TUBB2A, TUBB2B, TUBB4B, TUBB6, TUG1, TUSC1, TXLNG, TXNDC17, TXNL4A, UACA, UBAP2, UBE2T, UBE2V2, UBR4, UBTD1, UCP2, UQCC4, UQCRC1, UQCRH, USP31, VAPA, VAV3, VDAC2, VGLL4, VIM, VNN1, VSIG8, VSNL1, VTI1B, WASL, WDR12, WDR43, WDR74, WEE1, WFDC5, WLS, WNT16, WNT2B, WNT3, WNT7B, WWTR1, XG, YAP1, YBX3, YES1, YME1L1, YPEL3, YTHDF2, YWHAE, YWHAG, ZBTB21, ZBTB7A, ZBTB7B, ZC2HC1A, ZC3H11A, ZC3HAV1, ZFAND1, ZNF385A, ZNF57, ZNF704, ZNF706, ZNF750, ZNF770, ZNF830

Column: NIHMS1516330-supplement-9.xlsx-DE_genes-foreskin_DEdown
Caption: in psoriatic epidermis, present in scalp skin and foreskin, and sparse in truncal epidermis (**Table S8**)
Genes (423): ABCA1, ABCD3, ACP5, AFDN, AHI1, AKT1S1, ALDOC, ANAPC15, ANG, ANGPTL2, ANKH, ANKRD12, AP1M2, AP3D1, APEH, APH1A, APOE, ARFGAP2, ARHGAP29, ARHGDIA, ASCC2, ASPN, ATF4, ATF5, ATG4D, ATL3, ATP5IF1, ATP6AP1, ATP6V0D1, BAG1, BAIAP2, BAP1, BCL7B, BFAR, BRMS1, C11orf24, C12orf57, C19orf25, C1orf122, C1orf162, C1orf56, C22orf39, C6orf62, CBR1, CCDC3, CCDC80, CCND3, CD1A, CD2, CD207, CD3D, CDHR1, CDIPT, CDK2AP2, CES2, CFAP298, CHD7, CHIC2, CHMP3, CHP1, CHPF, CHTF8, CKAP4, CKB, CLCN7, CLN6, CLPTM1, CLTB, CNN2, CNP, CNPPD1, COL27A1, CORO1A, COXFA4L2, CPQ, CRB3, CSF2RA, CSKMT, CSNK2B, CTDSP1, CTDSP2, CTNNB1, CTSA, CTSF, CTTN, CXCL16, CXCL3, CYB5R3, DAP, DAPK3, DAZAP2, DDA1, DDB2, DDR1, DDX41, DEDD2, DEXI, DGCR2, DHCR24, DHPS, DHRS3, DHRS7, DHRS7B, DLGAP4, DLST, DMAC2, DMD, DNAJB2, DUSP22, DYNLRB1, ECI1, EFNA1, EFTUD2, EGLN3, EGR2, EGR4, EIF3G, EIF4EBP2, EIF4H, EMC4, EML3, ENDOV, ENTPD1, EPN1, ERLEC1, ESRRA, ESYT1, EVA1C, F2R, FAM177A1, FAM76A, FASN, FBXL15, FBXO2, FBXO48, FCGBP, FCGR2A, FKBP8, FLNA, FLNB, FNIP1, FRMD8, FRZB, G0S2, GAMT, GANAB, GET3, GIPC1, GNAI2, GNB4, GNG5, GPAA1, GPR155, GRINA, GRN, H2BC11, HCST, HLA-C, HLA-DMA, HLA-DQA1, HLA-DQB2, HLA-DRA, HLA-DRB1, HLA-E, HMOX1, HNRNPL, HNRNPUL2, HRAS, HRH1, HSF1, HSPA1B, ID3, IFI30, IFNGR2, IGFL3, IGSF8, IL17RC, IL17RE, IL32, IL4I1, IL7R, INAVA, INHBA, INPP5K, IRF6, IRF7, ISCU, ITGB4, ITPKC, KAT5, KLC1, KMT2E, LACTB, LAMC2, LAMP3, LAMTOR4, LGALS7B, LIMCH1, LITAF, LMNA, LRIF1, LRP10, LRRC1, LRRC41, LRRC42, LRRC75A, LSR, LST1, LTAP1, LUC7L2, LYPD6B, LYRM1, MAP3K11, MAPK1IP1L, MAPKAPK3, MAPKAPK5, MARCHF6, MED19, MEPCE, MFN2, MGAT1, MLF2, MMP28, MMP9, MOXD1, MRPL23, MT-ND1, MT-ND2, MTHFD2, MTRFR, MXD4, MXRA5, MYDGF, MYO19, MYO1C, NAB2, NACA, NAPA, NBL1, NDEL1, NDRG1, NDRG2, NDUFA7, NECAP2, NECTIN1, NEK8, NEU1, NFIC, NFKB2, NFKBIB, NFYC, NHSL1, NISCH, NOP2, NOTCH3, NR1H2, NSA2, NUTF2, OPTN, ORAI1, OTUB1, P4HA1, PAK6, PARD6G, PDE4DIP, PDLIM7, PEMT, PFKL, PHB2, PIGC, PLEC, PLK3, PLP2, POLR2A, POLR2C, POLR2J, PPFIA3, PPP1R1C, PPP1R35, PPP2R1A, PPP3CA, PRDM1, PRKCB, PRKCSH, PRRC2A, PRRG2, PSAP, PSMB4, PSMD9, PTPA, PTPN6, PYGL, RAB11B, RAB1B, RAB22A, RAB34, RAB5B, RAB5C, RAB9A, RABL6, RALY, RBM15B, RCAN3, RETREG2, RFX2, RGL2, RGS10, RHOC, RHOT2, RIC8A, RNF114, RNF126, RNF145, RNF167, RPL30, RPL36AL, RPN1, RPS20, RPS27L, RXRA, SACK1H, SAMD1, SAMD4B, SART1, SCAMP3, SCNM1, SCRG1, SDC1, SDC4, SDF2, SDF4, SEC61A1, SEMA4B, SEPTIN9, SERINC2, SERTAD2, SF3B4, SH2D3A, SHARPIN, SIGIRR, SLC25A4, SLC2A4RG, SLC31A2, SLC35A4, SLC35F6, SLC39A13, SLC43A3, SLC6A6, SLC6A8, SLU7, SMAP1, SMIM19, SMPD1, SNAI1, SNRPN, SNX12, SNX17, SNX27, SOCS1, SPINT2, SPTSSB, SQSTM1, SREBF1, SRPK2, SRPX, SRSF2, STUB1, STX10, STXBP2, TAF10, TAGLN2, TAPBP, TAX1BP3, TBC1D10A, TCEAL2, TENT5C, TGFBI, TLCD3A, TMBIM1, TMEM107, TMEM176B, TMEM203, TMEM222, TMEM248, TMEM259, TMEM50B, TMEM91, TMUB1, TNF, TOLLIP, TOMM7, TRA2A, TRAFD1, TRAPPC3, TRIM29, TRIM7, TRPM4, TSPYL1, TSPYL2, TSR3, TTL, TUBB6, TUSC2, TXNL4A, UBA1, UBAC1, UBE2E3, UBE2Z, UBXN6, USF2, USP5, VMA22, VPS51, WBP2, WDR13, WDR83OS, ZC3H12A, ZC3H6, ZDHHC1, ZFP91, ZMAT3, ZNF385A, ZNF511

Column: NIHMS1516330-supplement-9.xlsx-DE_genes-foreskin_DEup
Caption: in psoriatic epidermis, present in scalp skin and foreskin, and sparse in truncal epidermis (**Table S8**)
Genes (1847): A2ML1, AADAC, AADACL2, AAK1, AATF, ABCC5, ABCE1, ABHD17B, ABI1, ABI2, ABLIM1, ACADM, ACAP2, ACBD3, ACBD5, ACBD6, ACER3, ACIN1, ACOT7, ACSL1, ACSL3, ACTR10, ACTR2, ACTR6, ACVR2A, ADAM10, ADAM17, ADAR, ADD1, ADD3, ADGRG1, ADH5, ADIPOR2, AEBP1, AEBP2, AFF1, AGO2, AGO3, AHCTF1, AHSA1, AIDA, AIP, AIRIM, AK6, AKAP17A, AKAP8, AKAP9, AKIRIN2, AKR1B10, AKR1C2, ALG13, ALOX5AP, AMD1, AMOTL1, ANAPC10, ANAPC5, ANK3, ANKIB1, ANKLE2, ANKRD17, ANKRD35, ANKRD36, ANKRD39, ANKRD50, ANP32A, ANXA4, ANXA6, ANXA7, AP1G1, AP2B1, AP3B1, AP3M2, AP5M1, APC, APEX1, API5, APIP, APPBP2, APPL1, APPL2, AQR, ARAP2, ARB2A, ARCN1, ARFGEF1, ARFIP1, ARGLU1, ARHGAP30, ARHGAP32, ARHGAP35, ARHGAP5, ARHGEF12, ARHGEF28, ARL13B, ARL3, ARL5A, ARL6IP4, ARL6IP5, ARL8B, ARMC1, ARMCX1, ARMCX3, ARPC5, ARPP19, ARRDC4, ASAH1, ASAP1, ASCC3, ASH1L, ASNSD1, ASXL2, ATAD1, ATAD2, ATAD2B, ATF7, ATF7IP, ATF7IP2, ATG12, ATG14, ATG5, ATL2, ATM, ATOSA, ATP10D, ATP11B, ATP2C1, ATP6V0A1, ATP6V1A, ATP6V1C1, ATRX, ATXN1, ATXN10, ATXN2, ATXN3, ATXN7L3B, AZIN1, B3GALNT2, B4GALT1, BAD, BAG5, BAZ1B, BAZ2A, BAZ2B, BCAP29, BCCIP, BCHE, BCL10, BCL11A, BCL2A1, BCL2L13, BCLAF1, BDH2, BDP1, BEX3, BEX4, BIRC2, BIRC6, BLMH, BLOC1S4, BLOC1S6, BLTP1, BNIP2, BOD1L1, BORCS7, BPTF, BRCA1, BRCA2, BRCC3, BRIX1, BRK1, BROX, BRWD1, BST2, BTBD10, BTBD7, BUB3, BZW1, C11orf58, C15orf40, C1D, C1QA, C1QB, C1QC, C2orf69, C5orf15, C6orf141, C8orf82, C9orf78, CA14, CACUL1, CADM1, CALCOCO2, CAMLG, CAMSAP1, CAMSAP2, CAND1, CANX, CAPN7, CAPNS1, CASC3, CASP6, CASP8AP2, CBR4, CBX3, CBX5, CCDC14, CCDC43, CCDC47, CCDC50, CCDC51, CCDC6, CCDC66, CCDC85B, CCDC90B, CCDC91, CCL18, CCL2, CCL28, CCL3, CCL3L3, CCL4, CCL4L2, CCNB1, CCNB1IP1, CCNB2, CCNC, CCND2, CCNG1, CCNH, CCNK, CCNL2, CCP110, CCSAP, CCT8, CD164, CD2AP, CD37, CD46, CDC16, CDC27, CDC42BPA, CDC42BPB, CDC50A, CDC5L, CDC6, CDC73, CDCA7, CDCP1, CDH1, CDK12, CDK13, CDK5RAP2, CDK7, CEBPZOS, CELF1, CELF2, CENPC, CENPE, CENPM, CENPU, CEP104, CEP170, CEP350, CEP57, CEP78, CEP95, CERS3, CERT1, CETN3, CFAP36, CFAP45, CGGBP1, CHCHD3, CHCHD6, CHCHD7, CHD1, CHD2, CHD3, CHD9, CHEK1, CHML, CHMP4C, CHRAC1, CIAO1, CIAO2A, CIB1, CILK1, CISD2, CKAP5, CKLF, CKMT1B, CLCA4, CLCN3, CLDN4, CLDN7, CLDND1, CLEC10A, CLEC11A, CLEC5A, CLIC4, CLINT1, CLMB, CLNS1A, CLOCK, CLPX, CLTC, CMAS, CMPK1, CMSS1, CNIH1, CNKSR3, CNOT1, CNOT4, CNOT7, CNPY3, CNTLN, COA5, COL14A1, COL4A5, COMMD10, COMMD2, COMMD3, COMMD8, COMMD9, COMT, COPB1, COPB2, COPS2, COPS8, COTL1, COX11, CPA4, CPNE3, CPSF2, CPSF6, CPVL, CRBN, CREB1, CREBBP, CREBZF, CRKL, CRYBG3, CRYM, CRYZ, CRYZL1, CSNK1D, CSNK1G3, CSNK2A1, CSPP1, CSRP2, CST1, CSTF3, CTDSPL2, CTNNA1, CTNND1, CTR9, CTSZ, CTTNBP2NL, CUL1, CUL3, CUL5, CUX1, CWC22, CWF19L2, CXADR, CXCL10, CYB561, CYFIP1, CYLD, CYP2U1, CYRIB, CYSLTR1, CYTH2, CYTH3, CZIB, DAB2, DAP3, DCAF10, DCAF11, DCAF6, DCAF7, DCK, DCN, DCP2, DCT, DCTD, DCTN6, DCUN1D1, DCXR, DDX1, DDX10, DDX17, DDX23, DDX39B, DDX42, DDX52, DDX59, DDX6, DEGS1, DENND2C, DFFA, DGKA, DGKH, DHX15, DHX32, DHX38, DHX9, DIAPH2, DICER1, DIDO1, DIMT1, DIS3, DLG1, DLGAP5, DLK1, DMAC1, DMAC2L, DMXL1, DNAAF2, DNAJA2, DNAJB11, DNAJB12, DNAJB14, DNAJC10, DNAJC13, DNAJC15, DNAJC19, DNAJC21, DNAJC3, DNAJC9, DNM1L, DNMT1, DNPH1, DNTTIP2, DOCK1, DOCK7, DPCD, DPH5, DPM1, DSC2, DSC3, DSG2, DTNBP1, DTWD1, DUSP11, DYNC1H1, DYNLT2B, ECH1, ECHDC3, ECM1, ECRG4, ECT2, EDN3, EDNRB, EEA1, EEF1E1, EFCAB14, EFHC1, EFR3A, EHD4, EHMT1, EHMT2, EID1, EIF1AY, EIF2A, EIF2AK1, EIF2AK4, EIF2S3, EIF3A, EIF3M, EIF4B, EIF4E, EIF4G1, EIF4G3, ELAVL1, ELF1, ELF2, ELL2, ELOA, ELOVL4, ELOVL5, ELP2, ELP5, ELP6, EMB, EMC2, EML2, ENDOD1, ENOPH1, EP300, EPB41, EPHA4, EPHX2, EPM2AIP1, EPN2, EPRS1, EPS15, ERBIN, ERC1, ERCC1, ERH, ERI3, ERP29, ESR1, ESRP1, ETF1, ETFA, ETFB, ETFRF1, ETS1, ETV3, EVI5, EXOC4, EXOC5, EXOC6B, EXOSC10, EXOSC8, EXTL2, FABP7, FAF2, FAHD1, FAM111B, FAM120A, FAM133B, FAM13B, FAM161A, FAM50A, FARP1, FARP2, FASTKD2, FBXL5, FBXO11, FBXO21, FBXO3, FBXO32, FBXO5, FBXO7, FBXO9, FEM1B, FER, FGD6, FGFR2, FKBP11, FKBP14, FLII, FMO1, FNBP1, FNBP1L, FNBP4, FNDC3A, FPR3, FRA10AC1, FRMD4A, FRMD6, FSTL1, FTSJ3, FUBP1, FUBP3, FUNDC1, FXR1, FYTTD1, FZD6, G2E3, G3BP1, G3BP2, GABPB1, GALNT3, GAN, GAPVD1, GART, GATAD2B, GBP6, GCA, GCFC2, GDE1, GDI2, GFOD1, GGCT, GGH, GGNBP2, GGPS1, GHITM, GINS2, GJB1, GLA, GLG1, GLRX, GLS, GLTP, GLYR1, GMCL1, GMFB, GMFG, GMPR, GNA13, GNAI3, GNAQ, GNAS, GNG2, GNPDA1, GNPTAB, GOLGA3, GOLGA5, GOLGB1, GOLIM4, GOLM1, GOPC, GPATCH8, GPBP1, GPBP1L1, GPN3, GPR137B, GPR143, GPR158, GPSM3, GPX3, GRB2, GRHL1, GRHL2, GRHL3, GRHPR, GSK3B, GSPT1, GSTM4, GTF2A1, GTF2A2, GTF2B, GTF2E2, GTF2F1, GTF2H1, GTF2H3, GTF2I, H1-4, H1-5, H2AZ2, HADHA, HAUS2, HBP1, HBS1L, HDAC1, HDAC2, HDHD5, HDLBP, HEATR1, HECA, HECTD1, HELLS, HERC1, HERC2, HERC6, HES6, HEXB, HIGD1A, HIPK2, HIPK3, HK1, HLA-DPA1, HLA-DPB1, HLTF, HMCES, HMGCR, HMGCS2, HMGXB4, HNRNPA1, HNRNPA1L2, HNRNPA2B1, HNRNPA3, HNRNPD, HNRNPDL, HNRNPF, HNRNPK, HNRNPM, HNRNPR, HNRNPU, HOMER1, HOOK1, HP1BP3, HPCAL1, HPGD, HPGDS, HPS5, HSBP1L1, HSD17B14, HSD17B4, HSDL2, HSP90B1, HSPA4, HSPA4L, HSPA5, HSPD1, HTATSF1, HUWE1, HYCC1, IARS1, IARS2, IBTK, ICE1, ICE2, IDH1, IDS, IFITM2, IFNAR1, IFT22, IFT25, IFT43, IFT74, IFT81, IGF2, IGFBP2, IGFBP5, IGFBP6, IGFL1, IL1B, ILF3, ILRUN, IMMP2L, IMPACT, ING4, INIP, INO80, INO80D, INPP4B, INTS11, IPO5, IPO7, IQGAP1, IRAG2, IREB2, IRF2, IRX4, ISCA2, ISG20L2, IST1, ISY1, ITFG1, ITGA2, ITGA6, ITGB1, IVNS1ABP, JKAMP, JMJD1C, JMY, JOSD1, KANSL1, KAT6B, KAT7, KATNA1, KATNBL1, KCNAB2, KCNE4, KCNK6, KCTD20, KCTD9, KDM1A, KDM3A, KDM4A, KDM5B, KEAP1, KHDRBS1, KIAA1143, KIAA1191, KIDINS220, KIF11, KIF14, KIF1B, KIF3A, KIFAP3, KIT, KITLG, KLHDC3, KLHDC8B, KLHL24, KLHL28, KLHL42, KLK10, KLK8, KMT2C, KMT5B, KNL1, KPNA1, KPNA3, KPNA4, KPNB1, KRCC1, KREMEN1, KRIT1, KRT13, KRT18, KRT19, KRT23, KRTCAP3, KYAT3, L1CAM, LAD1, LAMTOR3, LARP1B, LARP4, LARS1, LBR, LDHB, LENG1, LETMD1, LIMS1, LIN7C, LMNB1, LNP1, LONP2, LPAR6, LPGAT1, LRATD1, LRBA, LRPPRC, LRR1, LRRC58, LRRC59, LRRN4CL, LSG1, LSM12, LSM14A, LTN1, LUC7L3, LY6E, LY6K, LYRM2, LYRM4, LYRM7, LYSET, LYST, LZIC, LZTS1, M6PR, MACO1, MACROH2A2, MAD2L1, MAD2L2, MAGEF1, MAGEH1, MAGT1, MAL, MALT1, MANF, MAOA, MAP2K4, MAP3K1, MAP3K13, MAP4, MAP4K4, MAP4K5, MAP7, MAPK13, MAPK14, MAPKAP1, MARCHF5, MARCHF7, MARK3, MAT2B, MBNL1, MBNL2, MBOAT2, MBP, MBTD1, MBTPS1, MC1R, MCC, MCFD2, MCM3, MCM4, MCM5, MCM6, MCMBP, MCUB, MDM2, MDN1, MECP2, MED13, MED17, MED21, MED28, MED31, MED4, MED6, MEF2C, MEIS2, MEST, METAP1, METTL16, MFSD11, MGME1, MIA3, MICU1, MICU2, MIMS1, MIOS, MIS18A, MIS18BP1, MKLN1, MKRN1, MLANA, MLEC, MLPH, MLX, MMADHC, MMP12, MMP17, MNAT1, MOAP1, MOB1A, MOB4, MOCS2, MOK, MORC3, MORC4, MORF4L2, MORN2, MOSPD1, MPLKIP, MRE11, MRPL10, MRPL24, MRPL33, MRPL39, MRPL42, MRPL44, MRPL45, MRPL50, MRPS14, MRPS25, MRPS27, MRPS28, MRPS30, MRPS31, MRPS33, MSC, MSH2, MSH3, MSH6, MSI2, MT-ND4, MT-ND4L, MT-ND6, MTA3, MTAP, MTERF2, MTF2, MTHFD1, MTHFD1L, MTHFD2L, MTIF2, MTR, MTREX, MTSS1, MTX2, MUC15, MX2, MXD1, MYCBP2, MYNN, MYO10, MYO1B, MYO9A, MYOF, MYSM1, N4BP2L2, NAA16, NAA35, NAA50, NABP2, NAE1, NAP1L4, NARS1, NBAS, NBDY, NBN, NBPF14, NBPF19, NBR1, NCAPG, NCBP2AS2, NCBP3, NCKAP5, NCOA3, NCOA4, NCOR1, NDFIP1, NDN, NDUFA5, NDUFS1, NDUFS4, NECTIN4, NELFCD, NEO1, NET1, NF1, NFAT5, NFATC2IP, NFU1, NFYB, NGDN, NGLY1, NHERF1, NICOL1, NIN, NIPBL, NKRF, NMD3, NMT1, NOL7, NOLC1, NOM1, NONO, NOTCH2, NPAT, NPEPPS, NPIPB5, NPM1, NPPC, NR1D2, NR4A3, NRDC, NSD1, NSD2, NSL1, NSMCE1, NSMCE4A, NSUN2, NT5DC1, NUB1, NUCB2, NUCLEOLIN, NUDCD2, NUDT15, NUDT16L1, NUDT2, NUDT21, NUDT3, NUFIP1, NUFIP2, NUMB, NUP153, NUP35, NUP37, NUP50, NUP88, NUP93, OARD1, OAT, OCIAD1, ODF2L, ODR4, OGA, OGFRL1, OLA1, OPA1, OPA3, ORC4, ORMDL1, OSBPL9, OSTC, OTUD4, OXCT1, OXR1, OXSR1, P2RY1, P2RY13, PABPC4, PAF1, PAFAH1B1, PAICS, PAIP1, PALS1, PAPOLA, PAPSS1, PARD3, PARP1, PARVA, PATJ, PAX3, PAXBP1, PBRM1, PBX1, PCID2, PCM1, PCMT1, PCMTD1, PCMTD2, PCNA, PCNP, PCNT, PDCD10, PDCD4, PDCD6IP, PDE4C, PDHA1, PDHB, PDIA4, PDIA6, PDK1, PDRG1, PDS5A, PDS5B, PDXDC1, PDZD8, PEG10, PER3, PEX13, PEX3, PFDN2, PFDN4, PFKM, PFN2, PGAP1, PGAP2, PHACTR1, PHACTR2, PHACTR4, PHAX, PHF20L1, PHF3, PHF6, PHIP, PIAS2, PIBF1, PICALM, PIGF, PIGP, PIK3C2A, PIK3C2G, PIK3C3, PIK3CB, PIR, PITPNB, PITX2, PJA2, PKN2, PKP4, PLA2G12A, PLAGL1, PLD1, PLEK, PLEKHA5, PLEKHB2, PLRG1, PLS3, PLSCR1, PLXDC2, PLXNC1, PMEL, PMM1, PMPCB, PNN, PNPT1, POGZ, POLD3, POLK, POLR1G, POLR2B, POLR2H, POLR3H, POLR3K, POR, PPAT, PPFIA1, PPFIBP1, PPHLN1, PPIL4, PPIP5K2, PPP1CB, PPP1CC, PPP1R15B, PPP2CB, PPP2R2A, PPP2R5A, PPP2R5E, PPP4R2, PPP4R3A, PPP4R3B, PRC1, PRDX3, PRELID3B, PRIM1, PRKCI, PRKDC, PRP4K, PRPF18, PRPF38A, PRPF39, PRPSAP1, PRR14L, PRRC2B, PRRC2C, PRRG4, PRXL2A, PSIP1, PSMA2, PSMD12, PSME3IP1, PSME4, PSMG1, PTAR1, PTCD3, PTDSS1, PTEN, PTHLH, PTK2, PTPN1, PTPN11, PTPN13, PTPRK, PTPRZ1, PTS, PUM1, PUM2, PURB, PXMP4, PYURF, QPCT, QPRT, QSER1, QTRT1, R3HDM2, RAB10, RAB11FIP1, RAB14, RAB1A, RAB27A, RAB3IP, RAB5A, RAB5IF, RAB6A, RABGAP1, RABGAP1L, RABGGTB, RABIF, RAC3, RAD21, RAD23B, RAD50, RALB, RALGAPA1, RANBP1, RANBP2, RANBP6, RAP1A, RAP1B, RAP2B, RAPGEF5, RARS2, RASA2, RASSF6, RB1, RBBP4, RBBP7, RBBP8, RBCK1, RBFOX2, RBL2, RBM23, RBM33, RBM4, RBM47, RBM7, RBM8A, RBMS1, RBMX, RBMXL1, RBPJ, RC3H1, RCC2, RCHY1, RCL1, RCN2, RCOR3, RDH14, RECQL, RELCH, RENBP, RERE, RERG, REV3L, REXO2, RFC4, RFXANK, RHCG, RHEB, RHOQ, RHOT1, RIF1, RIOK2, RIOK3, RIOX2, RIT1, RLF, RLIG1, RMDN1, RNASE6, RNASEH2A, RNASEH2C, RNF10, RNF113A, RNF13, RNF20, RNF213, RNF216, RNF34, RNF43, RNPEP, ROBO1, ROCK1, ROPN1, ROPN1B, RPAIN, RPAP2, RPAP3, RPP25, RPP30, RPRD2, RPS4Y1, RPS6KB1, RPUSD3, RREB1, RRM1, RSBN1L, RSL1D1, RSL24D1, RSRC1, RTN3, RUFY1, RUFY3, RXYLT1, RYBP, RYK, S100B, SACK1A, SACK1B, SACK1C, SAFB, SAFB2, SAMD8, SAMD9, SART3, SBNO1, SC5D, SCAF11, SCAMP1, SCAND1, SCAPER, SCARB1, SCARB2, SCD, SCFD1, SCOC, SCP2, SDHAF3, SEC22C, SEC31A, SEC63, SEH1L, SEL1L, SELENOF, SELENOT, SEMA3C, SENP5, SENP6, SEPTIN10, SEPTIN11, SEPTIN7, SERBP1, SERINC1, SERINC5, SERPINB13, SERPINB3, SERPINB5, SESN3, SETD2, SETD5, SETDB2, SETX, SF3B1, SF3B6, SFSWAP, SFT2D1, SGCD, SGCE, SGMS1, SGMS2, SH3BP5, SH3D19, SH3GLB1, SH3RF2, SHMT1, SHOC2, SHPRH, SIKE1, SINHCAF, SKA2, SKAP2, SKIC3, SLAIN2, SLC16A7, SLC1A3, SLC20A2, SLC24A5, SLC25A24, SLC25A36, SLC25A46, SLC27A3, SLC29A1, SLC2A3, SLC30A1, SLC30A9, SLC31A1, SLC35B2, SLC35E3, SLC38A1, SLC39A10, SLC39A7, SLC44A1, SLC4A1AP, SLC6A15, SLC6A17, SLC71A1, SLC7A5, SLC7A8, SLK, SLMAP, SMAD2, SMAD3, SMAGP, SMAP2, SMARCA1, SMARCA4, SMARCA5, SMARCAD1, SMARCB1, SMARCC1, SMARCC2, SMARCE1, SMC1A, SMC2, SMC3, SMC4, SMC5, SMC6, SMCHD1, SMDT1, SMG1, SMG6, SMIM10L1, SMIM15, SMIM20, SMIM3, SMIM30, SMU1, SNAP23, SNAP29, SNAPC1, SND1, SNRNP200, SNRNP27, SNRNP48, SNRNP70, SNW1, SNX1, SNX2, SNX5, SNX6, SNX9, SOAT1, SOCS2, SOCS6, SORD, SOS1, SOX10, SP3, SPAG16, SPAG7, SPAG9, SPART, SPATC1L, SPCS2, SPCS3, SPG21, SPIN1, SPRED1, SPRTN, SPTLC2, SPTSSA, SPTY2D1, SRGAP3, SRGN, SRP14, SRP54, SRP9, SRRM2, SRRT, SRSF1, SRSF4, SRSF8, SRSF9, SS18, SSBP2, SSPN, SSRP1, SSX2IP, ST13, ST3GAL5, STAG1, STAG2, STAM, STARD7, STAT1, STAU1, STIP1, STK25, STK3, STK38L, STK4, STMP1, STRN3, STT3B, STX16, STX17, STX6, STXBP3, SUCLA2, SUCLG2, SUCNR1, SULF2, SULT1E1, SUMO1, SUPT20H, SUPT6H, SUSD3, SVBP, SVIP, SWAP70, TAF15, TAF4B, TANK, TAOK1, TARDBP, TARS1, TASOR, TASOR2, TBC1D14, TBC1D15, TBC1D16, TBC1D23, TBC1D4, TBC1D5, TBL1XR1, TBPL1, TBX3, TCAF1, TCEA1, TCEAL8, TCF12, TCHP, TCOF1, TCTN3, TDG, TDRD3, TEAD1, TERF1, TES, TET2, TEX30, TEX9, TFAM, TFB2M, TFDP2, TFG, TFPT, TFRC, TGOLN2, THAP1, THG1L, THOC1, THOC2, THOC3, THUMPD1, THYN1, TIAL1, TIAM1, TIMM17A, TIMP3, TKT, TLK1, TLK2, TLN1, TM9SF2, TM9SF3, TMED1, TMED10, TMED2, TMED4, TMED5, TMEM106B, TMEM123, TMEM128, TMEM131, TMEM141, TMEM167A, TMEM170A, TMEM243, TMEM245, TMEM254, TMEM263, TMEM33, TMEM41A, TMEM41B, TMEM68, TMEM97, TMEM98, TMF1, TMOD3, TMPO, TMTC3, TMX1, TNFAIP8, TNKS2, TNNT1, TNNT3, TNPO1, TNPO3, TNRC6A, TNRC6B, TOGARAM1, TOM1L1, TOMM70, TOP2B, TOPBP1, TOR1AIP1, TOR1AIP2, TOX4, TP53BP2, TPCN2, TPD52, TPGS2, TPM2, TPR, TPRKB, TPX2, TRAK2, TRAM1, TRAPPC6B, TRIB2, TRIM16, TRIM2, TRIM26, TRIM33, TRIM38, TRIM4, TRIM44, TRIM56, TRIM63, TRIP11, TRIP12, TRMT112, TRMT13, TRPM1, TRPM7, TSLIG2, TSN, TSR1, TSR2, TTC14, TTC17, TTC19, TTC3, TTC32, TTF2, TTK, TTLL12, TUBGCP2, TUG1, TULP3, TULP4, TUT4, TUT7, TWF1, TXLNA, TXNRD1, TYR, TYRP1, UACA, UBA2, UBA3, UBA5, UBA6, UBAP2L, UBE2D1, UBE2D2, UBE2G1, UBE2G2, UBE2H, UBE2J1, UBE2K, UBE2N, UBE2V2, UBE2W, UBE3A, UBE4A, UBE4B, UBN1, UBR2, UBR5, UBTF, UBXN2A, UBXN7, UCHL5, UFL1, UFM1, UHMK1, UNC45A, UNC50, UNG, UPF2, UPF3A, UPF3B, UQCC5, URI1, USO1, USP1, USP10, USP14, USP15, USP3, USP33, USP34, USP36, USP47, USP48, USP53, USP7, USP9X, UTP11, UTP14A, UTP23, UTRN, UVRAG, UXS1, VBP1, VCF1, VCPKMT, VEGFA, VEPH1, VEZT, VIRMA, VMA21, VMP1, VPS13A, VPS13C, VPS13D, VPS26A, VPS35, VPS41, VRK1, VTA1, WAPL, WASHC4, WASL, WBP11, WDFY1, WDR12, WDR20, WDR36, WDR43, WDR45, WDR45B, WDR47, WDR48, WDR59, WDR75, WIPI2, WNT3, WRN, WWTR1, XIAP, XPO1, XRN1, YAF2, YBX1, YES1, YIPF4, YIPF6, YLPM1, YTHDC1, YTHDC2, YWHAG, YWHAZ, ZBED1, ZBED11, ZBED6, ZBTB1, ZBTB11, ZBTB21, ZBTB38, ZBTB44, ZC3H11A, ZC3H14, ZC3H18, ZC3H7A, ZCCHC10, ZCCHC7, ZCCHC8, ZDHHC5, ZFAND1, ZFAND6, ZFC3H1, ZFHX3, ZFR, ZFX, ZFYVE16, ZHX1, ZKSCAN1, ZMYM2, ZMYM4, ZMYM5, ZMYND11, ZMYND8, ZNF106, ZNF138, ZNF146, ZNF148, ZNF207, ZNF217, ZNF22, ZNF277, ZNF280D, ZNF292, ZNF326, ZNF33B, ZNF37A, ZNF428, ZNF430, ZNF44, ZNF451, ZNF518A, ZNF638, ZNF644, ZNF655, ZNF770, ZNHIT6, ZRANB1, ZRANB2, ZZZ3

Column: NIHMS1516330-supplement-9.xlsx-DE_genes-scalp_DEdown
Caption: in psoriatic epidermis, present in scalp skin and foreskin, and sparse in truncal epidermis (**Table S8**)
Genes (407): ABHD14B, ABHD3, ABR, ACSL1, ADD1, AEBP1, AEBP2, AFF4, AGO3, AHCYL1, AK3, AK4, AKAP13, ANAPC16, ANP32E, ANXA6, AP3S1, ARHGAP11A, ARHGAP12, ARHGAP30, ARHGEF35, ARID1B, ARID4A, ARL2BP, ARL6IP6, ARRDC4, ASF1A, ASF1B, ASPA, ASPM, ATAD5, ATF6B, ATOSA, AURKB, AUTS2, BACE2, BCL2L12, BOC, BRD10, BRI3BP, C11orf96, C1orf198, C1orf52, C4orf46, CALCOCO1, CBX6, CCDC186, CCDC28A, CCDC82, CCL18, CCL3L3, CCN1, CDC42BPA, CDC42SE2, CDCA2, CDCA3, CDCA4, CDCA5, CDCA8, CDK13, CDK19, CDK2, CDT1, CDV3, CENPW, CEP15, CEP20, CERS6, CHAF1A, CHCHD3, CKAP2, CKAP2L, CLK3, CLN8, CLP1, CLSPN, CLSTN1, CMIP, CMTM6, CNOT6L, COBL, COQ10B, CORO1C, CPEB4, CREBBP, CREBRF, CRELD2, CRK, CUL3, CUL4A, CXCL9, CYB561, CYBRD1, CYSRT1, CYTH1, CYTH3, DAXX, DAZAP1, DCAF5, DDB1, DENND4C, DLK2, DNAI3, DR1, ECSIT, EEF1AKMT2, EFNB2, EGFR, EIF2D, EMC10, ERRFI1, ESCO2, EWSR1, FAM110A, FBXL3, FBXO17, FDXR, FEN1, FEZ1, FGFR1OP2, FKBPL, FN3KRP, FOXO3, FUBP3, FYN, GABARAPL2, GAPDHS, GAS2L3, GAS6, GATAD2B, GID8, GMNN, GNA13, GNAI1, GOLGA2, GOLGA3, GPBP1L1, GPM6B, GPR157, GPR183, GPSM2, GTF3C1, GTPBP6, H2AZ1, HABP4, HCCS, HDAC5, HJURP, HLA-DMB, HLA-DPB1, HMMR, HNRNPU, HOXA7, HOXA9, HOXC10, HSF2, HYCC1, HYCC2, HYI, IPMK, IRX4, ITM2C, JADE1, JARID2, JKAMP, KANK1, KCNE4, KDM2A, KDSR, KHDC4, KIF13A, KIF14, KIF16B, KIF22, KIF2C, KIF4A, KLC3, KLF11, KLF5, KLF9, KLHL28, KLK5, KMT2A, KMT5A, KPNA6, KRCC1, KREMEN2, LARGE2, LCORL, LGI3, LMO1, LNPEP, LNPK, LRIG3, LRRCC1, LSAMP, MACF1, MAP2K7, MARF1, MARK2, MAX, MC1R, MECP2, MED13, MED30, MED31, MEGF9, MFSD12, MIDEAS, MINDY2, MKLN1, MLLT10, MRM3, MSL1, MTCH1, MTRF1L, MXD1, MXD3, MYO1D, MZT1, NAB1, NBR1, NCKAP1, NECTIN2, NEK2, NEO1, NFAT5, NGDN, NMT2, NOA1, NOC2L, NR1D2, NR3C1, NR4A3, NSD3, NUF2, NUMA1, NXT1, ORAI3, OSBP, OSTF1, OSTM1, OTULINL, OXR1, P2RX7, P4HA2, PACSIN2, PAFAH1B2, PAG1, PAQR4, PBK, PCBD1, PCF11, PCSK7, PDCD7, PDLIM3, PDPK1, PELI1, PELO, PGRMC2, PHF13, PHF19, PIAS1, PIGS, PIP5K1A, PLEKHF2, PLK1, PNKD, PNMA1, POP7, PPL, PPM1B, PPM1D, PPP2CA, PPTC7, PRCC, PRELID3B, PRPF8, PRRC2B, PSAT1, PSRC1, PTBP3, PTEN, PTGS1, PTGS2, PTPRA, QKI, RAD51AP1, RAP1A, RB1CC1, RBFOX2, RBM14, RCCD1, RFK, RGS3, RMND5A, RNF138, RNF139, RNF217, RNF24, RNF5, RPA1, RPS6KA5, RRAS2, RYBP, SACK1F, SAMHD1, SBNO1, SCAF4, SCML1, SDC2, SDCCAG8, SDE2, SECISBP2L, SELENOK, SEPTIN4, SEPTIN6, SESN1, SGO1, SGTA, SKIL, SLC2A3, SLC35B2, SLC45A2, SLC71A2, SLC7A1, SLCO3A1, SMAP2, SMIM20, SNTB2, SOX10, SOX6, SPATS2, SPPL3, SPRED1, SPSB1, SPTAN1, SPTBN1, SPTY2D1, SRGAP2C, SRSF5, SSH2, SSPN, ST3GAL4, STK17B, STMN1, STX3, STX7, SUN1, SYF2, TACC1, TAF3, TANC1, TBL1XR1, TCEAL1, TERF2IP, TIMP2, TIPE1, TLE4, TM2D1, TNNI2, TNRC6A, TOPORS, TOR1AIP1, TOX4, TP63, TPGS1, TRAK1, TRIM26, TRIP10, TTC32, TTC9C, TUBA1A, TYSND1, UBAP2L, UBE2J2, UBN2, UGP2, UNC45A, UPP1, UQCC4, USP12, USP38, USP9X, VEZF1, VPS37B, WAC, WASL, WDR20, WDR26, WEE1, WWP1, YBEY, YPEL5, YY1, ZBED11, ZBTB10, ZDHHC13, ZFAND1, ZFTRAF1, ZFYVE21, ZNF263, ZNF281, ZNF394, ZNF791, ZNG1A, ZNG1E
